Gene lists read by software from the paper's tables and supplementary files (Rummagene). Names were converted to human gene symbols, whatever the organism studied; row order is not kept.

Genes (5): GAPDH KDM6A SIRT1 SPP1 WWP2
Column: pone.0296359.s001.docx-0-Gene
Caption: System (Roche Applied Science). The primer sequences used are listed in Table I in **S1 Table**  Sequence information of primers used in RT-PCR.(DOCX)  Click here for additional data file

Paper: PMC10760878
